Paper: PMC6240145 (part 16 of 16)
Gene lists read by software from the paper's tables and supplementary files (Rummagene). Names were converted to human gene symbols, whatever the organism studied; row order is not kept.

Column: EC-18-0329-s002.xlsx-OB_miRNA_targets-Unnamed_94
Caption: Supporting Data 1
Genes (818): GPR180, ARHGEF17, BPY2, GCLC, CXXC4, TEF, PHTF2, EGR2, DUSP10, TMX4, FRZB, RBFOX2, GIT2, ZNF385D, STEAP2, ENPP3, KBTBD8, APH1B, JADE1, TRAM2, USF2, DDX3Y, SLC26A2, HAND2, CDC42, ARHGEF10, MYLIP, LRRC1, CBLN4, PDZD8, AHCYL1, ELOVL4, TGIF1, PDE10A, TECPR2, USP44, CES5A, ACSL6, NAA30, ING2, PARD3B, ATG14, COPS2, CD69, EXOC5, ZNF492, COG3, ABI2, AURKA, NEUROD1, FILIP1, PTAR1, PDHB, VEZT, NRK, ATP2B4, ZDHHC5, ZNF813, PAX3, COL27A1, PRRC2B, INAFM1, ASAP1, MTHFD2, CDCA7L, SYNDIG1, FLI1, SRPK2, TMPRSS11B, MSRB3, OSER1, SLC9A2, ITGA5, PFKFB4, KRT1, PPP4R2, CAND1, PIP5K1C, EN2, KLF4, RAB3C, TSC1, BMPR2, CYYR1, KLF12, ITGA6, PPCS, CHST7, MAP1B, HDAC9, EPS8, TRIP11, CADM2, SLC17A6, INSL4, BCL11A, PDE8A, RAB11FIP1, USP45, RBFOX1, DPF3, ZNF726, GRK5, FBXL17, ABCA1, LUZP1, DIRAS1, XYLT2, BLTP1, SORL1, GRM7, RNF141, RRBP1, SLC6A14, EIF4G2, PIK3CB, C2CD4C, CPEB4, SLC4A10, TMC8, GOLGA3, PTGES2, C2orf69, ZBTB34, FAM133B, HIPK3, EZH2, PSMA8, IDH1, ACADL, GPR158, PNISR, SLC30A4, FHIP2A, CEND1, CD2AP, DBT, HEG1, FNDC3B, GID4, SRPRA, ZNF253, ANGPTL2, FKBP1A, MMP16, TMEM267, PBLD, YIPF4, CCSER2, PCDH11X, ESRP1, ARHGAP31, H3-3B, TRIM36, PITPNC1, FOXN3, HERPUD2, PTPN14, RPGRIP1L, SOCS6, DNAJC30, CCDC186, PCMTD1, DKK3, ZBTB37, DPP8, SLC6A17, FMN2, EEA1, SGK3, SESN3, FBXW7, PDCD6IP, MAP3K20, RGS17, ZNF140, UBE2W, MLLT10, IKZF4, PLPPR4, VASH2, FRS2, CHRM5, JOSD1, TENT2, ZFHX3, RPE65, ATP8B1, JADE2, PIAS4, KSR2, DYNLT5, DNAJC2, SVIP, GSK3B, SLC38A11, ASB7, TNS3, SERTAD3, CPEB3, TRPM3, FXR1, SLC2A3, DSCAML1, ZNF804A, FBXO32, PDZD2, ZBTB10, RASSF3, PHLPP2, PCDH9, CD59, KLHL14, UPF2, ATL3, IQGAP2, ITPR1, PPP1R12C, FAM221B, PIK3CA, HAND1, CDC27, FHL3, GOLGA8A, MARK1, MRS2, RBM47, DAB2IP, TSTD2, PDS5B, HYCC2, SLC9A1, TNKS, CDK16, OTUD4, WWP2, CPSF6, TNFAIP6, PRDM16, PMEPA1, SYNJ1, CLEC16A, FNIP2, TTL, PRSS12, DYRK2, COL12A1, AFF4, KCNJ3, TNRC6B, ZNF721, ZBTB18, MCOLN2, LIMCH1, ZEB2, AFF3, ZNF521, MORC3, SLC12A2, GRAMD1B, MYO1B, KLHL15, CFAP263, ANO8, SPOCK2, ARF1, PUS7L, MARCHF8, ACTC1, PIK3R3, NAGA, BAHCC1, LRRC8D, RFX1, FBXO28, RNF180, MRPL17, STYX, PNLIPRP3, FAAH2, NEURL4, DCT, TBC1D19, PI15, LRRC4, C9orf85, ALX4, CEP350, RGS3, SFXN1, ZNF41, SCN8A, EFR3A, APPL1, SIK1, SETD7, CTTNBP2, FAM24A, NHLH2, USP34, RECK, MARCHF4, DCAF10, ROBO1, UBE2G1, ADAM10, WDR81, SKOR1, GOLGA4, CREM, SH3PXD2A, KPNA5, RAG1, MOB3A, FOXP1, DLGAP2, CCNJL, LCOR, SIK2, ADAM19, SHOX, ATOSA, OSBPL9, NOVA1, BMP2K, TPCN1, PAPOLA, TEAD1, TMEM229A, FHL2, XPNPEP3, GNG11, AXL, PIK3AP1, SREK1IP1, CASD1, PLEKHG3, IGSF10, FUNDC1, SLC25A45, SLC30A8, ZNF667, TBL1XR1, PALM2AKAP2, SCUBE3, ZNF256, ANP32E, TULP4, ARL5B, DNAJB12, SBNO1, STRN3, TMEM87A, PPP1R37, RAB8B, GFPT2, LRRC20, CUX1, PGAM1, ZNF24, NEFH, BSN, RNF217, TENT4B, CLDN11, BLTP3A, ZNF654, ZC2HC1A, GRHL1, GOLGA8F, PEPD, HAS3, NSMF, INSIG1, WDFY3, CHKA, UBR1, BAZ2B, SNN, SUDS3, SFMBT2, MIER3, PAX9, CLK3, FAM135A, TMSB4Y, PITPNA, ACOX1, NAAA, KLHDC10, N4BP2, FST, ZFHX4, S1PR1, SMIM5, TMEM143, LRCH1, PKP4, CDC42BPA, JMY, DCLK2, ERGIC2, BTG2, RAB23, DDX3X, BCL9, SSBP2, NCOA1, CABS1, ADO, GOLGA8B, FOXN2, TAGAP, SLX4, ANKRD28, PWWP2A, PHTF1, TMEM87B, TRIM6, ADRB1, PRDM13, RNF150, NUP43, RBM27, TMOD2, LMBR1L, PCDH10, TLE1, VPS36, LPIN1, GPR85, TMTC4, ZNF532, RANBP9, KLRD1, CIC, ATP11C, TCF4, MAST4, SLFN5, MAP2K4, CNKSR3, PPP1R12A, MAP10, ZFC3H1, BSDC1, RIC1, SNAI2, VWA5B2, APIP, REV3L, KIAA1671, SMIM14, ADCY3, TRAF3, KIF5B, ITPRID2, SLC16A14, SWT1, SLC24A3, FASLG, ANO3, PSPN, PAIP1, DESI1, MTDH, SETD2, KLRF1, SIK3, SMURF1, ZNF430, FBN2, PPIP5K2, NEFM, CEP41, NFYC, VPS54, TRIM33, TTC39B, CAPRIN2, PTGER4, CHMP7, SEC24A, PALLD, SLC25A32, TCF21, MFHAS1, CNIH1, INSYN2A, INSL5, EDEM1, SEL1L3, RNF38, SLC16A10, PLEKHA1, SLC16A6, KCNC4, BPY2B, GPBP1L1, WASL, MYO5A, LANCL3, ANKIB1, KCNA1, SLC7A11, EXOC3, COX20, G3BP2, GAA, ABHD13, ARMC1, DDIT4, GLCE, PPP1R9A, NFIX, ITGA8, PIKFYVE, KCNN3, CHST1, DYNLT3, COL1A2, NPTX1, GLUL, BTLA, NKX2-4, ZNF827, KIFBP, PIP4K2C, ADAMTSL3, MAP3K2, ARRDC4, GOLGA1, NECAP1, PTPRG, ITGAV, MIA3, CAMK2A, SYN3, RNF157, NCOA6, IRS2, ZFPM2, MTF2, KLHL29, SIM2, WNT5A, DSTYK, BRAF, BMAL2, FOSL2, VSIG10, RBPJ, MEGF10, PDE4D, PLEKHG1, TP63, ZNF486, CALN1, DACT1, DCHS2, CCDC89, MAN2A1, ASPN, DUSP28, RBM24, ZFYVE21, KY, OSGIN2, CPEB2, DDI2, EIF5B, NOX4, TOB1, PTPRO, DMXL1, PAPSS2, SNAPC1, CNEP1R1, TBC1D12, RABGAP1L, SOX4, HECW1, BICC1, NEGR1, MEF2D, SOX11, ABI3BP, PEX26, NRXN3, ATRX, TAF1, LHFPL2, ADM, ITSN2, RORA, GLYR1, MKRN2, CAVIN2, MINAR1, UCHL5, AKAP10, STK39, IGFBP7, ZNF530, SLC30A7, OTUD3, GRAMD2B, PPARG, FRYL, FAM20C, LRRC69, PTPRD, KAT2B, NKX2-3, A1CF, C21orf91, PTEN, CACNA1I, LATS2, CBFA2T3, SELENOT, RUNX1T1, IRF1, AARS1, LDLRAD4, FCRL2, FNIP1, RNF44, SAR1B, PPARGC1B, LMO4, SLC25A16, UNC79, CXXC5, ADAMTSL1, MPP1, ATP7A, NFIB, MMD, GAN, NECTIN1, GNAQ, TRIP13, ATXN1, RAP1B, CSMD3, NR4A3, FNBP4, SNAP91, TRAK2, SORCS3, BCL2L11, SCRG1, EPG5, PATE4, SLC2A14, SLC5A7, ATP2A2, SLC12A5, SPRYD4, MSR1, KMO, UBE2Z, QKI, RAD21, ZNF287, REST, SMIM11, PCDH11Y, DSC2, POLK, RNF4, TPBGL, LRP1B, TMCC3, NPTN, ZNF512B, DPP10, GPR137C, DNAJC27, SLC52A1, MOAP1, KLF2, ATXN3, DAAM1, FZD10, SLC11A2, SLC39A8, ST6GAL2, PER2, ASB5, HES2, KCND2, ITCH, SERTAD2, COL5A1, ESCO1, FRY, SATB2, TM2D2, NFIA, DENND4B, DUSP5, RAP1A, EPHA8, SGPP1, FAM110C, CNTN4, BCAT1, NIPAL1, MTF1, ADGRB3, MTMR9, REXO1, MYCBP2, OAZ3, B3GALT2, NDUFC2, GATA2, FCHO2, COL19A1, MFF, MFSD1, CCT6A, CSMD1, PCDH7, PFKM, MITF, SACK1F, TMEM255A, DST, STRN, HNF1B, JPH2, UBASH3B, DENND1B, CDK5R1, NIPBL, LATS1, ARRDC3, GDF11, TOB2, EVI5, GRIA1, HOXD10, PDXDC1, L3MBTL4, SLC38A2, TENT4A, TTC28, ROBO2, NOTCH1, ALKAL2, FAM227A, DNAJB9, AP1AR, PRDX5, CLCN5, ITGB3, DOCK5, BPY2C, IFIT2, FBXO33, PIGA, GRID2, PAX5, KLF3, FMR1, HOXC12, AP3B1, ELOVL6, KDM2A, TEX2, VEZF1, EIF1, TCFL5, MAGEC2, NUTF2, HCN2, MAP4K5, MTPN, ZNF230, KIF3B, SART3, RNF11, FAM81A, NSF, TTLL7, PITPNM2, AFF1, STX7, ANKRD13C, PAPOLB, CCNC, APPL2, NSMAF, HAS2, FAR1, TOP1, PLEKHB2, GATA6, SH3D19, PLXDC2, MYH3, NLK, RSBN1, BICRAL, SYT1, TMF1, BCL11B, EVX2, PRKAR2B, GOLGA7, PRDM15, TAFA1, GATAD2B, ARID1B, SLC6A1

Column: EC-18-0329-s002.xlsx-OB_miRNA_targets-Unnamed_95
Caption: Supporting Data 1
Genes (816): NCOA6, HCN2, APPL2, CXXC4, USP45, DYRK2, BCAT1, PIK3CB, MFF, ATXN1, DPP10, MINAR1, SLFN5, GRAMD2B, KLHL15, ENPP3, PALM2AKAP2, APIP, PTPRG, GRM7, ARHGEF17, RAP1B, SIK2, CFAP263, PPP1R12C, CAMK2A, MOB3A, PPIP5K2, KLRF1, KLHL29, EIF4G2, EZH2, CBLN4, PIKFYVE, ANKIB1, KLF3, WDR81, ITGAV, KAT2B, ZNF721, STX7, DDIT4, CALN1, EPG5, FAM221B, TOP1, FCRL2, KSR2, TCF21, NOTCH1, STK39, VSIG10, ACADL, KY, CABS1, TRIP11, ABI2, RAB11FIP1, NOVA1, HAS2, EIF5B, FASLG, SGPP1, GNG11, MSRB3, ZNF385D, GOLGA7, DDI2, FST, PIK3CA, MARK1, TTC28, ANP32E, TENT4B, FAM135A, TAGAP, ZFHX3, MTDH, FAR1, CASD1, CHST7, ZNF512B, TAF1, FAM24A, GRID2, SMIM11, ESRP1, MOAP1, HEG1, APPL1, MEGF10, ARRDC3, ZBTB37, MFSD1, TNS3, PDZD8, LANCL3, DMXL1, BPY2C, SIK1, PSPN, SLC16A10, NAAA, RBFOX2, SNAP91, UBASH3B, ANKRD28, DYNLT5, SETD7, CADM2, MTF1, VEZT, WASL, PEPD, DDX3Y, CPEB2, RRBP1, ATP2B4, RGS17, KIF5B, COL27A1, CLK3, COX20, PALLD, KRT1, COL5A1, NUTF2, SLC16A14, SH3PXD2A, CCDC186, NFIA, OTUD3, SOX11, ARID1B, MARCHF4, IGFBP7, KCNA1, LRRC20, DLGAP2, REST, FOSL2, PTEN, ITGB3, BRAF, VEZF1, FRY, ITCH, SLC16A6, SH3D19, FMN2, PTGES2, GATAD2B, DUSP10, SYT1, PAX9, TRPM3, SLC38A11, ATP7A, FBXO33, GLYR1, PSMA8, CD69, SLC52A1, IQGAP2, PPARGC1B, ATRX, PMEPA1, CPEB4, CDCA7L, LATS1, TMCC3, AFF4, RASSF3, CD2AP, BCL11A, SEL1L3, DBT, HAS3, SLC12A5, SMIM14, MRPL17, TGIF1, TEAD1, PCDH9, PPP1R9A, H3-3B, FHIP2A, SACK1F, EEA1, DDX3X, PCDH11X, MKRN2, PDE8A, ZNF813, BLTP1, RAP1A, KLHDC10, ADCY3, ADAMTSL1, PIK3AP1, TP63, PWWP2A, MAP2K4, CUX1, RGS3, ZNF530, MSR1, GRK5, FHL2, ANGPTL2, PPP4R2, RAB8B, ZNF253, TMF1, NEFH, PCDH11Y, DAAM1, PTAR1, DNAJC2, AP1AR, PIK3R3, SERTAD3, BAZ2B, GPR85, MLLT10, DENND1B, CACNA1I, VWA5B2, SCRG1, ATG14, DNAJC27, TMOD2, FUNDC1, LIMCH1, SRPK2, ATOSA, OTUD4, TOB2, SFMBT2, ESCO1, CNEP1R1, PBLD, EFR3A, FAM227A, LRRC1, VPS36, ZFHX4, HERPUD2, TRIM6, SNN, S1PR1, SLC25A16, QKI, NSF, MITF, DUSP28, SART3, TMX4, NEUROD1, BCL11B, MMD, BTG2, TMEM87A, TPBGL, CCNJL, SORCS3, SLC11A2, JOSD1, FZD10, PPARG, WWP2, CNKSR3, SLC30A7, MAGEC2, TAFA1, SCN8A, NECAP1, KPNA5, PARD3B, STRN, B3GALT2, FAAH2, DENND4B, SLC26A2, RFX1, GCLC, ANKRD13C, CEP350, LMO4, KLF12, BLTP3A, GRIA1, PPP1R12A, CSMD3, ELOVL6, SRPRA, SHOX, TRAM2, IGSF10, ITPR1, RBM47, ZNF430, MIER3, EVX2, CSMD1, SERTAD2, SMIM5, JADE1, MTPN, OSGIN2, ACOX1, PAX3, USF2, PFKM, REV3L, HES2, KBTBD8, CCT6A, BPY2B, PNLIPRP3, PIGA, MTMR9, C21orf91, NLK, FCHO2, MEF2D, ALKAL2, CEP41, CCDC89, ZFPM2, ZNF521, TMEM255A, TSC1, PIAS4, BMAL2, CAPRIN2, G3BP2, ST6GAL2, CIC, VASH2, CTTNBP2, TMSB4Y, FLI1, STRN3, ABHD13, BICC1, ZNF726, RNF4, PFKFB4, ZBTB34, RAB23, MYO5A, GPR137C, PATE4, GSK3B, MAST4, FRS2, SAR1B, KLF4, RAD21, C2orf69, FMR1, NDUFC2, CHST1, PDXDC1, A1CF, PUS7L, AFF1, UBE2Z, PITPNM2, ZNF41, ATP11C, BPY2, ATL3, ITGA5, MORC3, SBNO1, RNF11, SLC6A1, DST, ARHGAP31, NIPBL, DPP8, MFHAS1, CBFA2T3, SLC39A8, TNFAIP6, RAB3C, MYO1B, SLC2A14, MPP1, UCHL5, MMP16, LUZP1, GOLGA3, PAX5, FBXL17, TLE1, TM2D2, PHTF1, PTPN14, PTPRO, TMEM87B, ARHGEF10, ATP8B1, GIT2, PLPPR4, UNC79, RBPJ, VPS54, ALX4, NAA30, NKX2-4, TBC1D19, FNIP1, SATB2, UBE2G1, CYYR1, SOCS6, UBE2W, ADGRB3, MTHFD2, MRS2, HOXD10, CDC27, RUNX1T1, BICRAL, TPCN1, MCOLN2, ERGIC2, NUP43, FRYL, GOLGA8A, MAN2A1, PDHB, SSBP2, GRAMD1B, PLEKHB2, MAP3K20, ZNF24, PRDM15, OAZ3, HAND1, DAB2IP, SREK1IP1, CES5A, ACSL6, KMO, DOCK5, SLC38A2, TULP4, DYNLT3, ZNF804A, ITPRID2, DSTYK, ZBTB10, KCND2, OSER1, C9orf85, COL12A1, KCNC4, TBC1D12, SETD2, CAND1, ADAM10, ZNF654, HDAC9, TMEM229A, FNIP2, TRIP13, TBL1XR1, SYNDIG1, IRF1, PDCD6IP, ITSN2, IDH1, PLXDC2, FNDC3B, EN2, CCNC, GOLGA1, INSL4, ZNF532, TMEM267, AP3B1, SYNJ1, SVIP, RBM27, IRS2, RPE65, NCOA1, SLC25A45, USP34, ZNF486, PLEKHG3, ZFYVE21, NEGR1, PRKAR2B, KLF2, STYX, PHLPP2, HOXC12, TEF, PAPSS2, PIP4K2C, AURKA, TMEM143, PLEKHG1, BTLA, TENT4A, GAA, LRRC8D, GATA2, ZFC3H1, CHMP7, EPHA8, CDK16, CREM, DSC2, PAIP1, ABI3BP, JMY, PTGER4, MAP1B, RNF150, COL1A2, HYCC2, CDC42BPA, CNTN4, COL19A1, RBFOX1, ARMC1, ZNF140, TRAK2, DESI1, XYLT2, CNIH1, PKP4, RNF38, DNAJB9, EVI5, ZBTB18, MAP10, MTF2, SYN3, ANO3, DACT1, NAGA, DNAJC30, DNAJB12, FRZB, GID4, PNISR, HAND2, DCAF10, ATP2A2, SIM2, OSBPL9, IKZF4, TRIM36, TNKS, GPBP1L1, LHFPL2, SLC17A6, ZNF667, C2CD4C, NEFM, ITGA6, STEAP2, NKX2-3, EDEM1, PER2, ITGA8, LCOR, MAP4K5, RPGRIP1L, ADO, NPTN, EPS8, TCFL5, TTL, GOLGA8B, LRP1B, KDM2A, SELENOT, BSN, PDZD2, RNF44, EXOC3, MYCBP2, HECW1, GLCE, NECTIN1, SFXN1, FNBP4, ACTC1, ABCA1, PAPOLA, GPR180, GOLGA8F, SWT1, COG3, LRRC69, MARCHF8, SLC5A7, INAFM1, FBXO32, CAVIN2, NFIX, TENT2, INSYN2A, LPIN1, RNF157, XPNPEP3, ZNF230, TRAF3, LMBR1L, DCLK2, DPF3, FBN2, RECK, RIC1, SGK3, ZNF827, ATXN3, CDK5R1, TECPR2, PRDM13, NOX4, HIPK3, CDC42, SLC24A3, MIA3, AHCYL1, TSTD2, PTPRD, KIF3B, GNAQ, SORL1, FOXP1, PRSS12, AKAP10, PPCS, PGAM1, GOLGA4, SNAI2, PIP5K1C, TEX2, ASAP1, CEND1, SLC25A32, ZNF492, DIRAS1, PPP1R37, PITPNC1, SLC6A17, NIPAL1, ADRB1, ASB7, DCT, FAM81A, DCHS2, SOX4, GATA6, INSIG1, FKBP1A, GAN, SLC2A3, CD59, UBR1, ARL5B, EXOC5, L3MBTL4, NRXN3, AXL, REXO1, FXR1, BMPR2, BSDC1, PCDH10, ASB5, FILIP1, COPS2, ARF1, TNRC6B, WDFY3, PHTF2, SEC24A, NPTX1, RSBN1, ADAMTSL3, BCL2L11, PEX26, MYLIP, YIPF4, NHLH2, LATS2, LRRC4, NSMF, RNF141, POLK, PCDH7, JPH2, ASPN, ROBO2, TOB1, DKK3, FAM133B, SLC12A2, KIAA1671, SLC4A10, PI15, SMURF1, DSCAML1, SPOCK2, PLEKHA1, AARS1, PCMTD1, AGO3, CHKA, SESN3, ZNF256, SLC30A8, FOXN3, KCNN3, GLUL, RORA, PDE10A, RNF180, TRIM33, LDLRAD4, SUDS3, IFNAR2-IL10RB, APH1B, USP44, N4BP2, LRCH1, RABGAP1L, TTC39B, FAM20C, CHRM5, ARRDC4, SLC30A4, SLC9A1, MYH3, GRHL1, BCL9, BMP2K, RNF217, CPSF6, CPEB3, ZNF287, TTLL7, CXXC5, UPF2, TMPRSS11B, EIF1, CLCN5, MAP3K2, ZC2HC1A, ELOVL4, DUSP5, INSL5, FAM110C, KLRD1, AFF3, ANO8, ADAM19, ADM, GDF11, SLX4, KLHL14, NRK, SNAPC1, NFYC, SLC9A2, ROBO1, NEURL4, NR4A3, SKOR1, FOXN2, SPRYD4, PDE4D, IFIT2, PAPOLB, FBXO28, CLDN11, NSMAF, WNT5A, RANBP9, FHL3, CCSER2, KIFBP, TCF4, GPR158, PRDM16, ZEB2, CLEC16A, NFIB, FBXW7, KCNJ3, JADE2, SIK3, SCUBE3, TMC8, ZDHHC5, SLC7A11, PRDX5, EGR2, ING2, TMTC4, GFPT2, PDS5B, RAG1, PITPNA, RBM24

Column: EC-18-0329-s002.xlsx-OB_miRNA_targets-Unnamed_99
Caption: Supporting Data 1
Genes (222): AGTPBP1, GALNTL6, SMURF2, ADAMDEC1, NFAT5, SERP1, FBXL5, ZKSCAN8, ERICH3, NPHS1, GPD1L, RBM43, AMER1, TBR1, C22orf39, RAVER1, ADGRB2, BEST1, PRKRA, EEIG1, LRP10, MIXL1, UPK2, DSG2, BHLHE41, PROK2, KCNN3, LTBP2, SLCO5A1, RBL1, GPLD1, DUSP28, MECOM, TECTB, SEC22C, ENY2, PDZD8, WARS2, MYO9A, FAM117B, CCDC186, PIEZO2, KCTD7, NPIPB5, KCTD14, MBNL1, OCLN, NPEPPS, TSG101, PAPPA, BRPF1, SIX3, STAMBP, ZNF430, NF1, FUNDC2, POLR1C, SF3B1, FPGT-TNNI3K, ARFGEF3, RAB3GAP1, KIF5B, AP1AR, BMP1, PGLYRP2, MED1, ARHGAP31, CDH6, AKT3, TMCO5A, ERCC1, RSPO1, MUC17, LMNB2, SLC7A14, DFFB, TBC1D22B, PPTC7, GALNT12, VAMP3, TMX3, LAMC1, NOS1, NPC1L1, PRR23D1, GIMAP6, ECE2, COLEC12, ZNF724, CLIC1, NDRG3, ZNF213, VAMP4, TRMT61B, LNPEP, KIR2DL1, SLC9A1, SRSF7, CCDC150, MYB, PURB, PFKFB2, TMED8, GYS1, SEC14L6, LRR1, CACNA1C, ANKIB1, CUX1, GP2, SLC7A1, FOXO3, WDR47, TMEM253, HMGA2, BEND5, ST6GALNAC4, KDM3B, KCNJ16, DUSP4, RFXAP, NOL4L, TTC6, CLDN2, PDK1, SLITRK3, EFHC1, ATF6, SIRPB1, CACNA2D2, GABRR1, SLC25A34, POU3F3, GALC, ZNF614, GRHL2, BICD1, PGS1, NEGR1, ARHGEF35, ARHGAP19, IMMT, CTCFL, ALG3, APPL2, PIGS, PAK3, RIMKLA, SLC17A1, PRR23D2, AKAP10, GSTO2, CWC27, MRPS11, NTRK2, CLIC4, FOXK2, CCNG1, ENKUR, GNG13, ALDOA, KIR2DL4, CANX, USP8, DDR2, GPIHBP1, METTL9, HNRNPU, DENND2C, UGGT1, BCL2A1, PIP4K2A, ZNF827, PTPRG, NICN1, NPAS3, CCNYL1, ALG14, ADAM33, STXBP4, MOSPD1, BPY2B, EBLN2, FAM227B, BPY2C, ERV3-1, SERF1A, MAPRE1, ADAM10, PLXNA2, CD40LG, GRK3, CTDNEP1, MSL3, RHOT1, SOX11, HIF1AN, KIR3DL1, SOX6, MICU3, P4HA1, ACTMAP, SPOCK2, GYPA, PKM, UBA52, VIL1, ARHGAP32, SRF, BPY2, PELI1, STMN2, EOGT, BATF2, GIT1, ZDHHC24, PEG10, TBC1D10B, HPSE2, EPO, TMEM216, RIMS1

Column: EC-18-0329-s002.xlsx-OB_miRNA_targets-Unnamed_100
Caption: Supporting Data 1
Genes (222): ARHGAP32, FOXO3, TRMT61B, DUSP28, HIF1AN, CD40LG, BPY2C, AP1AR, GALNT12, ZKSCAN8, PKM, TBR1, GRHL2, MUC17, BMP1, USP8, ARHGAP31, CCDC186, GABRR1, LMNB2, KIR2DL1, SERP1, BATF2, ADAM33, PIEZO2, EBLN2, RIMKLA, STAMBP, HNRNPU, FAM117B, FUNDC2, LTBP2, MBNL1, KDM3B, LNPEP, ERV3-1, RAB3GAP1, PROK2, ALG14, METTL9, DUSP4, POU3F3, SOX11, NEGR1, PRKRA, APPL2, NF1, PDK1, PDZD8, SF3B1, MICU3, STMN2, ERCC1, ECE2, SRF, TTC6, SEC22C, NPHS1, BRPF1, STXBP4, PIGS, ANKIB1, SEC14L6, PPTC7, UGGT1, RIMS1, KIR2DL4, NPIPB5, HMGA2, FOXK2, GRK3, ACTMAP, ST6GALNAC4, RAVER1, CUX1, RFXAP, PRR23D2, UBA52, ARHGAP19, GALC, GALNTL6, TECTB, GPLD1, ENKUR, PURB, ADGRB2, ADAMDEC1, GPD1L, MSL3, KCTD7, RHOT1, CCDC150, PGS1, LRP10, PRR23D1, EFHC1, KCTD14, BICD1, AKT3, ZNF614, CACNA1C, MRPS11, NPAS3, ZNF827, HPSE2, AMER1, CDH6, SLC17A1, BPY2, TMED8, MED1, CWC27, BEST1, SPOCK2, SMURF2, NFAT5, NDRG3, VAMP4, COLEC12, NPC1L1, TBC1D10B, LRR1, BEND5, CLIC1, FBXL5, IMMT, SLC9A1, KIF5B, WDR47, CLDN2, TMEM253, TMX3, LAMC1, BCL2A1, WARS2, RBM43, ZNF724, CCNYL1, ZNF430, NOS1, ENY2, ALDOA, MOSPD1, TMEM216, VIL1, NTRK2, PAPPA, C22orf39, BHLHE41, GIMAP6, SLC25A34, SIRPB1, GP2, EEIG1, FPGT-TNNI3K, OCLN, RBL1, PEG10, NPEPPS, GSTO2, PIP4K2A, BPY2B, KIR3DL1, ZNF213, AKAP10, ADAM10, DSG2, ATF6, KCNN3, ZDHHC24, MECOM, SLC7A1, MYO9A, SERF1A, ALG3, VAMP3, MIXL1, PELI1, CTDNEP1, GYS1, CACNA2D2, ARFGEF3, CTCFL, ERICH3, DDR2, SIX3, TSG101, AGTPBP1, PTPRG, POLR1C, CLIC4, MYB, DENND2C, EOGT, AGO1, GNG13, ARHGEF35, P4HA1, KCNJ16, CANX, GYPA, SLC7A14, UPK2, SLITRK3, DFFB, NICN1, RSPO1, SOX6, PFKFB2, SLCO5A1, PLXNA2, NOL4L, CCNG1, TMCO5A, EPO, FAM227B, GIT1, MAPRE1, PGLYRP2, TBC1D22B, SRSF7, PAK3
